Source: Rummagene, which extracts columns of genes from supplementary tables. Genes are given as human symbols even where the study used another organism, and not in the table's order.

Genes (9): LRRK1, ALDH1A3, LHFPL1, MID1, RTL4, FGF13, SLITRK2, TRPC5, EPHB6
Column: ajas-31-12-1852.nxml--Candidate_gene
Caption: (located on SSC2, SSC6, SSC14, and SSCX) associated with reproduction traits in Landrace pigs (**Table 5**)  The summary of candidate genes overlap in each reproduction traitLRRC4CSLCO4C1SLCO6A1ZNF474RBP7UBE4BZMYND12RIMKLANEFLCLCN4MID1ALDH1A3LRRK1EPHB6RTL4TRPC5LHFPL1SLITRK2FGF13

Genes (19): MID1, RTL4, TRPC5, LRRC4C, SLCO6A1, SLCO4C1, LHFPL1, EPHB6, NEFL, ALDH1A3, FGF13, LRRK1, RBP7, ZNF474, UBE4B, RIMKLA, ZMYND12, SLITRK2, CLCN4
Column: ajas-31-12-1852.nxml--Gene

Paper: PMC6212738
